Gene lists read by software from the paper's tables and supplementary files (Rummagene). Names were converted to human gene symbols, whatever the organism studied; row order is not kept.

Genes (8): ALB CASP3 EGFR ESR1 HIF1A HSP90AA1 MMP9 SRC
Column: 41598_2024_Article_54197.nxml-Table_1-Gene_Name

Genes (5): CASP3 ESR2 FGFR2 IGF1 MAPK1
Column: 41598_2024_54197_MOESM1_ESM.docx-0-gene

Paper: PMC10861577
